Paper: PMC8325189
Gene lists read by software from the paper's tables and supplementary files (Rummagene). Names were converted to human gene symbols, whatever the organism studied; row order is not kept.

Column: 12885_2021_Article_8550.nxml--Regulators
Caption: enrichment score (ES), FDR, and nominal p-value were shown for each gene in Table **4**  gene set enrichment analysis for six m6A modulators with KEGG pathway using GSEAEIF3HIGF2BP2IGF2BP3LRPPRCVIRMA
Genes (27): ALKBH5, CBLL1, EIF3A, EIF3H, ELAVL1, FTO, HNRNPA2B1, HNRNPC, IGF2BP1, IGF2BP2, IGF2BP3, LRPPRC, METTL14, METTL16, METTL3, PRRC2A, RBM15, RBM15B, VIRMA, WTAP, YTHDC1, YTHDC2, YTHDF1, YTHDF2, YTHDF3, ZC3H13, ZCCHC4

Column: 12885_2021_Article_8550.nxml--Gene_name
Caption: enrichment score (ES), FDR, and nominal p-value were shown for each gene in Table **4**  gene set enrichment analysis for six m6A modulators with KEGG pathway using GSEAEIF3HIGF2BP2IGF2BP3LRPPRCVIRMA
Genes (5): EIF3H, IGF2BP2, IGF2BP3, LRPPRC, VIRMA
